Paper: PMC3125048
Source: Rummagene, which extracts columns of genes from supplementary tables. Genes are given as human symbols even where the study used another organism, and not in the table's order.

Column: IJHG-17-48.nxml--Gene_polymorphism
Caption: unrelated south Indian samples [Table 2]. These genes play an important role in pharmacogenomics [**Table 3**]  Drugs associated with the selected genesMTHFD1TYMSSHMT1MTRMTRRCBSSULT1A1
Genes (6): CBS, MTHFD1, MTR, MTRR, SHMT1, TYMS

Column: IJHG-17-48.nxml--Gene
Caption: unrelated south Indian samples [Table 2]. These genes play an important role in pharmacogenomics [**Table 3**]  Drugs associated with the selected genesMTHFD1TYMSSHMT1MTRMTRRCBSSULT1A1
Genes (7): CBS, MTHFD1, MTR, MTRR, SHMT1, SULT1A1, TYMS
